Paper: PMC9655439
Gene lists read by software from the paper's tables and supplementary files (Rummagene). Names were converted to human gene symbols, whatever the organism studied; row order is not kept.

Column: ijerph-19-14433.nxml--Health_Level
Caption: Combined with the analysis of the field survey results (**Table 8**)  Data of main indices of Yongding RiverHealthyS17S15S27Sub-healthyS31S18S32S13S14S19S23S26S33S7S29S1S10S25S12S24UnhealthyS22S34S2S21S30Average value
Genes (15): FAU HTR1E PSMD1 RPS13 RPS15 RPS17 RPS18 RPS19 RPS21 RPS23 RPS24 RPS25 RPS26 RPS27 RPS29
